Gene lists read by software from the paper's tables and supplementary files (Rummagene). Names were converted to human gene symbols, whatever the organism studied; row order is not kept.

Genes (207): ABCA1 ABCC4 ACADSB ACOXL ACSM3 ADAM11 ADD3 ADGRB2 ADGRE5 ADM2 AGA AMIGO2 ANKRD34B ANKRD35 ANKS6 AOX1 ARHGAP33 ARMCX3 ASB9 ASNS ATAD2 ATP6V1B1 AURKB AZGP1 BATF2 BLM C1orf116 C3orf52 CA5B CAMK1D CASP9 CCNA1 CD44 CDH3 CDKN2D CDT1 CEACAM19 CERS4 CFAP251 CFAP92 CFL2 CHTF18 CIBAR1 CRLF1 CRY2 CYFIP2 CYP2J2 CYP2U1 DCUN1D3 DDIT3 DDX60 DDX60L DOCK8 DTX3L DTX4 E2F1 E2F7 EFNB2 EHD3 EPHX2 F12 FABP5 FAM149A FAM78A FBXO17 FBXO27 FBXO5 FERMT2 FN1 FN3K FZD4 GDF11 GJB3 GKAP1 GLRA3 GNE GPR143 GPR161 GULP1 GYG2 H1-10 H1-2 H2AC20 H2AX H2BC18 H2BC5 H3C4 HBEGF HCAR2 HES2 HEYL HIVEP2 HOXA10 HOXC6 HS3ST3B1 HSPA2 IFIT1 IFIT2 IFIT3 INAVA IRF2 ITGA5 IZUMO4 KISS1 KRT16 KRT32 LCN2 LIN7A LRRC3 MAGEA1 MARVELD1 MFGE8 MND1 MORC4 MOV10 MTCL1 MX2 MXD1 NDRG2 NEBL NEK6 NFATC2 NIBAN1 NOX3 NUDT1 NYNRIN OAS1 OAS2 OASL OBSL1 PARP10 PARP14 PARP9 PCDHA13 PCK2 PELI1 PIK3IP1 PKMYT1 PLAAT4 PLEKHH2 PNRC1 PPM1E PPP2R5B PRDM6 PRICKLE4 PRRT2 PRSS53 PSMC3IP PTRH1 QKI RAB6B RAD51AP1 REEP1 REXO5 RFX5 RHEBL1 RIGI RIPOR3 RUMY1 S100A7A SAMD9 SCG2 SCNN1D SELENBP1 SGSM1 SHFL SHISA9 SHROOM3 SLC16A6 SLC22A5 SLC36A4 SLC43A1 SLC52A3 SLC68A1 SLIT2 SP6 SRM STON1 SYCE2 SYT13 TARP TBC1D8B TEDC1 THRA TIMP2 TIMP4 TK1 TMEM8B TMT1B TRAF5 TRERF1 TRIM21 TRIM34 TUBB2A UBE2L6 UBE2S UGT1A1 ULBP1 USP2 VEGFB XAF1 XKRX ZFP36L2 ZNF467 ZNF488 ZNF503 ZNF792
Column: 12885_2023_10795_MOESM5_ESM.xlsx-Sheet1-ESR2_overexpressing_MCF7_cells
Caption: Additional file 5: Supplementary Table 1. Genes known to be specifically up or downregulated in ESR2 overexpressing MCF7 breast cancer cell lines

Paper: PMC10197848
